Paper: PMC9822106 (part 163 of 178)
Source: Rummagene, which extracts columns of genes from supplementary tables. Genes are given as human symbols even where the study used another organism, and not in the table's order.

Column: pcbi.1010761.s009.xlsx-Fib_GEMs-V3842
Genes (18): RPA4, IFI27, CXADR, PRMT7, LYAR, PLEKHG2, UBR2, WHRN, TUBE1, OSBPL10, IFI44, ZNF384, ABRAXAS1, DGKA, LMBRD2, HAMP, ANAPC1, AKAP11

Column: pcbi.1010761.s009.xlsx-Fib_GEMs-V3843
Genes (17): RIN2, STAT4, CD79B, BLNK, LETMD1, ATF3, TRIB3, ZNF445, FAM117A, C1QTNF3, NLRX1, PHKB, ABTB3, OCEL1, TMEM107, EHBP1L1, UBE2G2

Column: pcbi.1010761.s009.xlsx-Fib_GEMs-V3844
Genes (18): RNF24, PIF1, LUM, SH3TC1, TOB1, BCAT1, FANK1, PTPN9, MAML3, RASD1, MCOLN1, CDKN3, MAP3K7, ECM2, KLHDC10, INTS3, MED29, FDCSP

Column: pcbi.1010761.s009.xlsx-Fib_GEMs-V3845
Genes (17): ZMYND8, NCBP3, LMNA, AKAP17A, PIGM, SETBP1, PGAP3, RPP21, IQSEC1, ACVRL1, THAP7, ZNF184, POLR2M, ZEB2, LRRC14, CYP4V2, MBOAT7

Column: pcbi.1010761.s009.xlsx-Fib_GEMs-V3846
Genes (18): ENTPD1, PPOX, BTG2, TIFA, CLK2, CA13, SERF1A, PRKCA, VPS36, NCOA2, NR1D2, HIRA, NCALD, EGR2, MICAL1, ADARB1, DHX40, PHTF1

Column: pcbi.1010761.s009.xlsx-Fib_GEMs-V3847
Genes (15): SPARC, DHX57, TRIM23, ANKRD52, ZNF461, CHERP, DMAC2L, BRD1, TUBA1A, ADH7, RNF43, HOPX, DCAF16, ERMP1, RRM2B

Column: pcbi.1010761.s009.xlsx-Fib_GEMs-V3848
Genes (17): UCN, AP1G1, ARL14EP, PTPN22, DPY19L3, INPP5F, DUSP28, MRI1, WDFY2, GABPA, IFIT2, MACC1, SYNE3, SETX, INPP4B, IGFBP3, ZNF891

Column: pcbi.1010761.s009.xlsx-Fib_GEMs-V3849
Genes (15): WHAMM, METRNL, TGFBR1, H4C3, NUP98, CHERP, ACSS2, CD79B, TMEM106B, CSF3R, IKBKE, KCNMA1, STK11, ATG9B, IL1B

Column: pcbi.1010761.s009.xlsx-Fib_GEMs-V3850
Genes (17): ATP6V1B2, AEBP2, EIF5A2, C2orf68, ATAD2B, BLK, RGS3, GALNT10, LEF1, CYTH3, TMEM45A, FAM169A, PDS5A, SERPINB4, CLCN7, H2AC20, APMAP

Column: pcbi.1010761.s009.xlsx-Fib_GEMs-V3851
Genes (17): DRAM1, BRD9, BAZ2B, HECTD4, CYRIA, HCFC2, ZNF502, MATK, HAUS2, DAPP1, APOC1, ZFX, CRYAB, EDRF1, RBL1, NOTCH3, GNGT2

Column: pcbi.1010761.s009.xlsx-Fib_GEMs-V3852
Genes (16): NEK4, SUPT3H, ARHGAP1, RAB9A, INTS6L, S100A12, SYT11, TPCN1, CLEC4A, SDC4, SLC51A, TFEB, OSBPL7, POLL, ABCC10, LPAR6

Column: pcbi.1010761.s009.xlsx-Fib_GEMs-V3853
Genes (17): METTL3, KLHL9, GGT5, SYNJ1, CDK6, RNASEK, POU5F2, RPS6KA5, SH2D3A, WDR59, TIMP3, ZNF780A, ZSWIM6, PRKRIP1, ERAP1, NDE1, RXRA

Column: pcbi.1010761.s009.xlsx-Fib_GEMs-V3854
Genes (17): SAMD8, WFDC2, MDK, FLVCR2, MBTD1, TMEM107, OTUD7B, TTPAL, CDH6, TRMT2B, MRTFB, STX3, NATD1, SNRNP48, SFXN5, XPC, NRL

Column: pcbi.1010761.s009.xlsx-Fib_GEMs-V3855
Genes (14): BLOC1S6, HOXD8, ALG12, EP400, TANGO2, LRRN3, ZNF273, P2RY13, POU2F1, EOMES, BRD3, XBP1, RNF125, FAR2

Column: pcbi.1010761.s009.xlsx-Fib_GEMs-V3856
Genes (14): IL2, FBXO38, POLR2J2, PTN, JAK2, RIT1, MAPDA, KLHL2, TIMP2, OASL, R3HDM1, LHFPL6, ARRDC4, PARP6

Column: pcbi.1010761.s009.xlsx-Fib_GEMs-V3857
Genes (16): TTC21B, ZNF318, SHROOM4, GMIP, IL10RA, TNRC6A, SLC40A1, QSOX1, BOLA2B, CYTH3, RAD1, RABL2A, ANKRD17, SETDB2, ZNF395, APOL3

Column: pcbi.1010761.s009.xlsx-Fib_GEMs-V3858
Genes (18): ZNF740, DOK3, TFCP2, PER1, CMTM8, CBLB, ZNF611, PLEKHH2, MXRA5, FLOT2, PLAT, ZSWIM8, GALT, F8A1, NF1, MED14, DIS3, PIGN

Column: pcbi.1010761.s009.xlsx-Fib_GEMs-V3859
Genes (18): TMEM164, MED14, YOD1, IRS2, METTL3, CAV1, RANBP6, PHLDB3, NOSTRIN, HIVEP2, S100P, ZNF182, MS4A7, PKIB, MT1E, PPIC, ZNF28, IL21R

Column: pcbi.1010761.s009.xlsx-Fib_GEMs-V3860
Genes (17): TBC1D14, SLC8A1, IDO1, CASD1, LILRB3, TMEM168, RNF130, ELMOD3, BBS2, VWF, LTO1, FCHSD1, EPS15L1, PTGIR, METTL18, CCDC50, CST3

Column: pcbi.1010761.s009.xlsx-Fib_GEMs-V3861
Genes (18): ETFDH, TMEM127, VCPKMT, TXNIP, ARMH3, AMPD2, KIAA1143, SELENOO, CST6, FAM76B, TMEM204, SEMA3C, OAS2, RRAD, ERO1A, SLC16A10, NNMT, H4C5

Column: pcbi.1010761.s009.xlsx-Fib_GEMs-V3862
Genes (16): TMEM158, GNS, SRD5A3, TIPARP, RPAP2, TRIB2, SPRR2G, STRN, CCPG1, ABCA2, RYBP, SMAD9, SP2, RRM2, PLCE1, P4HA2

Column: pcbi.1010761.s009.xlsx-Fib_GEMs-V3863
Genes (19): CST3, MBD6, BCO2, ABHD15, EBLN2, ARID1B, AGMAT, KIF5C, ZNF83, ELMOD3, PRKAG2, IRF7, IPO8, DOCK9, NUMA1, MTF1, FBXO9, IQSEC1, USP21

Column: pcbi.1010761.s009.xlsx-Fib_GEMs-V3864
Genes (17): AP4B1, GNPAT, SLC35E3, ATXN2L, EAF2, CAV2, ARHGAP29, INPPL1, CAPRIN2, ZNF92, RNF103, RMND5A, NFKBIA, PRDX1, KRABD5, TMEM120A, IL1R2

Column: pcbi.1010761.s009.xlsx-Fib_GEMs-V3865
Genes (17): CCDC191, GXYLT1, KLC1, RNASEL, TUT1, FRAT2, PIAS2, HECA, F8, FNDC3B, POU5F2, EBI3, ST8SIA1, RAB30, PCIF1, SORBS2, SBNO2

Column: pcbi.1010761.s009.xlsx-Fib_GEMs-V3866
Genes (17): CTCF, ZNF121, ZNF865, USP49, PPM1N, TTC9, ALG6, DHX8, NUP153, RAB11FIP4, GBP1, SORD, PPP2R5E, FEM1A, RIN3, ATXN3, HES4

Column: pcbi.1010761.s009.xlsx-Fib_GEMs-V3867
Genes (16): MICA, SCAI, NCK2, PLCB1, PDE4A, VCL, ING1, GALNT2, MED17, ANKRD42, HP, NEK7, MAPDA, AHCYL2, TAF1C, NOP9

Column: pcbi.1010761.s009.xlsx-Fib_GEMs-V3868
Genes (17): H4C3, NOCT, RAB9A, CCDC136, QPCT, CYP1B1, CCDC57, DSTYK, FBLN2, USP33, GDPD5, CPVL, CDC42EP4, CPD, ACKR3, FCER1G, TTPAL

Column: pcbi.1010761.s009.xlsx-Fib_GEMs-V3869
Genes (18): GK5, SETD1B, VWA1, LIPE, ACER3, GAPT, RBM10, RCHY1, ACE, SLC43A2, SBSN, ZKSCAN8, CTSL, SDC2, RAD9A, ZNF844, RALGDS, FAR2

Column: pcbi.1010761.s009.xlsx-Fib_GEMs-V3870
Genes (16): RAD51B, MMP14, PPIC, UBR5, ATP6V1B2, UGCG, DENND6A, ADAM12, STAT4, CDH5, ATOSB, FBLN5, TCAP, SLC30A4, KLK6, TIMP1

Column: pcbi.1010761.s009.xlsx-Fib_GEMs-V3871
Genes (16): DHFR2, RCOR1, TGFBR3, STRADA, ZXDA, PPWD1, AGTPBP1, PRDM1, HDIP1, CPQ, MAGIX, PTGER4, PADI4, FGFBP2, PDLIM1, PYGO2

Column: pcbi.1010761.s009.xlsx-Fib_GEMs-V3872
Genes (16): SH3BP2, SRD5A3, SIRPA, PRH1, PIAS3, PARP8, FN1, ZC3H4, OCLN, FRAT1, SLC25A42, TSPOAP1, EFHC1, SYTL2, FBLN2, FBXO48

Column: pcbi.1010761.s009.xlsx-Fib_GEMs-V3873
Genes (16): ZMAT3, ZNF33A, NAPEPLD, ZNF836, GLUL, GTPBP1, TMTC1, ANKRD44, MAGEH1, SUZ12, ZNF507, ID4, ID3, ATP9B, PPIF, FAM110A

Column: pcbi.1010761.s009.xlsx-Fib_GEMs-V3874
Genes (17): RPS6KB1, KLHDC4, CTCF, SDC4, SAXO6, TOP3A, CD101, PPP1R12B, KAT7, SF3A1, ZNF107, BOD1L1, ZNF273, SYCE1L, CCL20, ADHFE1, ING3

Column: pcbi.1010761.s009.xlsx-Fib_GEMs-V3875
Genes (15): HS3ST3B1, ATG9A, ZNF875, CREBZF, CTSK, EIF4E3, TIPE2, ZNF273, NAF1, C6orf132, MZF1, WASHC2C, DOCK10, PLTP, ZSWIM9

Column: pcbi.1010761.s009.xlsx-Fib_GEMs-V3876
Genes (16): TNPO3, ZDHHC1, ZNF669, PPIC, LRP3, REV3L, SPRR2A, SPON1, PIF1, ZC3H18, FRAT1, ATP11B, ELL, PAQR8, C6orf47, THRA

Column: pcbi.1010761.s009.xlsx-Fib_GEMs-V3877
Genes (17): RAB33A, RBKS, TSHZ1, GCA, ZNF518A, YY1AP1, GTF2B, RNASEL, MAML1, MX2, ATP1A3, SYNE2, TTYH3, ACYP2, RBM45, CPE, TLNRD1

Column: pcbi.1010761.s009.xlsx-Fib_GEMs-V3878
Genes (17): SNAI1, IER5L, PPIC, SLC26A11, SOWAHD, SERPINH1, LRRC37B, B4GALT1, FEM1C, TNFRSF25, CERK, AKAP12, SLMAP, PIK3R1, INTS3, RASSF6, IFI30

Column: pcbi.1010761.s009.xlsx-Fib_GEMs-V3879
Genes (16): MAPK14, ZDHHC1, AMDHD2, SERPINF1, RIN2, ARMCX4, TAFA2, CCDC159, CYYR1, ZNF510, WWP2, SLC43A2, CHN1, RAB3GAP2, RMND5A, RNF6

Column: pcbi.1010761.s009.xlsx-Fib_GEMs-V3880
Genes (18): IL4R, ZNF597, TSHZ1, AGER, NADSYN1, ADGRG1, VAMP4, CUX1, PYGO2, PHAF1, SEC24C, TIGD7, SRGAP2B, RAB1B, H1-2, SMARCD3, DNAJA4, CHST13

Column: pcbi.1010761.s009.xlsx-Fib_GEMs-V3881
Genes (14): TRPM7, SPIN4, ZNF891, IGFBP7, CREBBP, RHOQ, FES, SPNS3, COL5A2, CMTM4, ZNF419, OXSR1, ADAP1, ZNF563

Column: pcbi.1010761.s009.xlsx-Fib_GEMs-V3882
Genes (17): ZNF567, LTB, NR4A2, BLM, SGMS2, CTSZ, SEMA4F, NAA40, JAZF1, ATG2B, TFCP2, ZNF814, KRT6B, ANKRD17, ZBED5, NUAK1, OSGIN2

Column: pcbi.1010761.s009.xlsx-Fib_GEMs-V3883
Genes (18): TC2N, KCTD7, TFRC, D2HGDH, NPIPB15, IRF4, ZNF564, STAP1, TMEM100, COL4A1, PUM1, TBC1D2B, SAMD9L, RDH13, CA5B, PDE9A, SLC33A1, FAM111A

Column: pcbi.1010761.s009.xlsx-Fib_GEMs-V3884
Genes (16): PCGF3, ARL14EP, CTSK, FAM217B, KCNK6, SLC30A7, SLC16A10, PPP6R1, ARHGAP35, APLN, C11orf71, SMCR8, ETV2, PAK1, ZNF180, ST3GAL5

Column: pcbi.1010761.s009.xlsx-Fib_GEMs-V3885
Genes (16): SMYD4, CAMK2G, LPCAT2, PPP2R5E, CCP110, UGCG, NBL1, MLH3, TMEM65, H2BC5, TM7SF2, IRS2, ZBTB21, KCNJ2, IGSF22, SOD2

Column: pcbi.1010761.s009.xlsx-Fib_GEMs-V3886
Genes (16): RAP2C, CEBPD, MFSD11, ATG7, DENND4B, EGFL6, CLDN14, TMEM229B, ZNF385A, CLEC14A, FAM167B, PGAP1, HSD17B7, NUP214, MT1F, PABPC1L

Column: pcbi.1010761.s009.xlsx-Fib_GEMs-V3887
Genes (17): ZNF430, STK38, NEFL, CACNA2D3, ING1, TBC1D24, JAK3, PXK, ZNG1B, IQCB1, LIN37, SUPT3H, DNMT3A, SMCHD1, NEIL1, GABPB2, CEBPB

Column: pcbi.1010761.s009.xlsx-Fib_GEMs-V3888
Genes (14): GAPVD1, ARID3B, YTHDF1, MAP3K7, PTAR1, HIPK2, ATP8B4, USP47, UBR2, CD101, SNTB1, SLC38A10, TSC22D1, PRKAR2A

Column: pcbi.1010761.s009.xlsx-Fib_GEMs-V3889
Genes (16): C1orf54, GOLPH3, COQ7, TXNRD1, LAMB2, IGF2R, BAHD1, GRIPAP1, GSDMB, DENND10, POLG2, CIC, KAT7, ZNF211, PEX6, DENND4B

Column: pcbi.1010761.s009.xlsx-Fib_GEMs-V3890
Genes (15): CRTC2, HIP1, RABL2A, ZNF487, POLL, H2BC11, VPS39, SNAPC4, DNAJB1, MEX3C, GGT5, SNX22, PDP2, FOSB, DNHD1

Column: pcbi.1010761.s009.xlsx-Fib_GEMs-V3891
Genes (18): NBR1, ARAP3, TMEM161B, COL11A1, PTPN22, EGLN1, CTDSPL2, PDZK1IP1, A2M, ZC3H18, RHOT1, EFEMP1, BEX2, PATZ1, CCAR2, PCSK5, ZNF134, ATM

Column: pcbi.1010761.s009.xlsx-Fib_GEMs-V3892
Genes (18): MROH1, PFN2, PHF21A, TNIK, TOB2, METTL17, BRPF3, PRH1, ACAP3, STK39, SLC2A4RG, TTC7A, GOLGB1, MALT1, OTULINL, ZNF124, OAS3, SLC30A4

Column: pcbi.1010761.s009.xlsx-Fib_GEMs-V3893
Genes (17): AQP1, ITGA4, USP9Y, ZNF276, ERRFI1, LRRC8D, CEACAM1, MLLT10, PCNA, NCOA7, KRT17, MYO15B, DYNLT2, RPL3, HERC1, TCF7, RSKR

Column: pcbi.1010761.s009.xlsx-Fib_GEMs-V3894
Genes (17): ACTB, ABHD15, RNF6, POSTN, NCALD, TDP1, LPCAT4, SSBP3, ANKRD36, ZNF510, THADA, TGM2, SOD2, BGN, CCDC30, HMGCS1, BATF

Column: pcbi.1010761.s009.xlsx-Fib_GEMs-V3895
Genes (16): ZNF487, CYGB, APOL1, EML2, ATG13, APOM, CCDC91, RNF157, ME2, RNF220, SLFN12L, SOCS3, IFI27, BICRAL, MAST4, SECTM1

Column: pcbi.1010761.s009.xlsx-Fib_GEMs-V3896
Genes (17): GRB10, F8A1, RRP12, USP32, MYB, SELENON, ABHD18, PTAFR, ATG16L2, LRRK2, TRIM11, LMNB1, ANGPTL2, CMIP, LTB4R, ZNF248, RASSF2

Column: pcbi.1010761.s009.xlsx-Fib_GEMs-V3897
Genes (16): RNPC3, PMAIP1, SYMPK, EPHA4, PDPR, ANKZF1, KBTBD8, IL4R, ZNF506, MCF2L2, ETFBKMT, ZNF251, ATP11B, SECTM1, PHF12, NFATC2

Column: pcbi.1010761.s009.xlsx-Fib_GEMs-V3898
Genes (18): TMEM86B, ARSB, CCR10, FYCO1, CCDC57, ZNF267, TOP3B, TP53INP2, CRTC3, SNCA, BRICD5, ZBTB1, SLC16A7, UNK, AMN1, WWP2, TPRN, BBS9

Column: pcbi.1010761.s009.xlsx-Fib_GEMs-V3899
Genes (17): RRAS2, GSK3B, CCNB1, GMEB2, TMEM164, NEXN, CEP250, RFTN1, HGF, SOBP, ANKRD27, RFFL, ZDHHC18, SLFN11, NDE1, CLDN14, JMY

Column: pcbi.1010761.s009.xlsx-Fib_GEMs-V3900
Genes (15): MYSM1, ZNF626, USP28, TMEM192, LCOR, ZNF740, PDP2, ZNF765, GM2A, TBC1D25, TUBD1, SGMS2, HECA, PTPN12, DDX10

Column: pcbi.1010761.s009.xlsx-Fib_GEMs-V3901
Genes (17): TMEM106A, PDP2, SOSTDC1, KLRC2, LY75, CCN2, DIS3, TULP4, IGIP, GCNT1, ZNF264, KCNJ2, CNTRL, PLEKHB1, TUBGCP4, PIK3C3, PER1

Column: pcbi.1010761.s009.xlsx-Fib_GEMs-V3902
Genes (13): SETD6, NUP107, SOCS5, CUL3, ADGRF5, IL6R, KRT14, SLMAP, IRAG1, ZNF589, RNF38, NPEPL1, CTDP1

Column: pcbi.1010761.s009.xlsx-Fib_GEMs-V3903
Genes (16): SLC16A7, RNF170, EXOSC6, CD79A, RSKR, PHKG2, DEGS2, RASSF4, ING1, DRC12, ZBTB25, SH3BGRL2, ZNF862, EMCN, FBXL3, IER3

Column: pcbi.1010761.s009.xlsx-Fib_GEMs-V3904
Genes (19): ZNF703, AQR, MTMR3, TINAGL1, NVL, RRAGD, KLHL26, BDP1, ATP6V1B2, ZBTB48, TMEM33, RENBP, XBP1, RABGAP1, SLC31A2, ANKMY1, ABTB3, MED17, SYT11

Column: pcbi.1010761.s009.xlsx-Fib_GEMs-V3905
Genes (13): GBP3, C17orf67, ABCD1, TNIP3, RHOBTB3, IQCB1, SFRP4, FBXO11, ZNF467, LTO1, TMEM260, AOPEP, UMAD1

Column: pcbi.1010761.s009.xlsx-Fib_GEMs-V3906
Genes (16): NEMP2, CPEB2, STARD9, VPS13B, LYPLAL1, TNFRSF11B, B4GALT1, POC5, PTPRB, AQP9, PHLDB3, TULP4, PTBP2, PPP1R35, RHOQ, SEC24D

Column: pcbi.1010761.s009.xlsx-Fib_GEMs-V3907
Genes (15): FGL2, SMARCA2, KIF1B, ELK3, TXNDC11, TMED8, COG1, NACC2, ZHX3, CCDC28A, ZNF230, TNNT1, UHRF2, SAT1, MSLN

Column: pcbi.1010761.s009.xlsx-Fib_GEMs-V3908
Genes (17): USP20, DUSP10, ENHO, NOTCH4, MSR1, CTSS, DCP2, SPRTN, PDIK1L, S100A6, KLHL6, PARP4, KRT18, TM4SF1, KRT1, CKM, ZNF248

Column: pcbi.1010761.s009.xlsx-Fib_GEMs-V3909
Genes (16): EPS8, MGST1, GNPAT, STAG3, TSGA10, FBXW4, CPA3, TRPV2, ZDHHC18, SETD1B, RPS6KC1, LCOR, ZNF136, CYRIA, HSPA1L, ITGA4

Column: pcbi.1010761.s009.xlsx-Fib_GEMs-V3910
Genes (17): RANGRF, TNFRSF1B, CENPM, CGRRF1, ZNF248, SEC24C, TNRC18, NBEAL2, EPM2AIP1, QRSL1, FAM53B, CAVIN3, ZNF2, YPEL2, BROX, GPAT4, FAR2

Column: pcbi.1010761.s009.xlsx-Fib_GEMs-V3911
Genes (15): ATF5, SKIC2, ESCO1, MIS18BP1, HDAC9, STAT6, RPAP1, COL5A1, RBP5, HECTD4, MAPK14, ITPRIP, AKTIP, NLK, ITK

Column: pcbi.1010761.s009.xlsx-Fib_GEMs-V3912
Genes (18): OCEL1, ABAT, TAF6L, ATXN1, SMIM14, MTRFR, ZBTB48, ADAMTS9, BTAF1, FKRP, FNDC3A, PGD, TPPP3, SLC4A8, SETD7, ATR, B3GNT2, BRCC3

Column: pcbi.1010761.s009.xlsx-Fib_GEMs-V3913
Genes (16): PRDM8, CCL8, VIM, RAB11FIP2, GAPVD1, CYBRD1, STN1, ZNF516, LIN7A, CPNE5, STK11, CCDC57, BTN3A3, AP5M1, C19orf38, NECAP1

Column: pcbi.1010761.s009.xlsx-Fib_GEMs-V3914
Genes (16): TSPAN4, LDLRAP1, ZNF793, ZMAT1, MAP3K10, ZNF287, CALD1, PGM2L1, HEATR5B, TMEM127, ARHGEF26, APBB3, RPTOR, RNFT1, CXXC1, TMSB15B

Column: pcbi.1010761.s009.xlsx-Fib_GEMs-V3915
Genes (18): THAP5, ACTG2, APOLD1, RBM15, ZNF549, TRAPPC10, VCAM1, ERO1A, PTMA, BRAF, BBIP1, MED1, ANKRD52, PPM1F, CNBD2, CASP2, SENP5, GPS2

Column: pcbi.1010761.s009.xlsx-Fib_GEMs-V3916
Genes (17): ZNF267, ANGEL2, AP1AR, NEO1, KCTD21, NTRK1, MTO1, CHIC1, GPRC5A, TYMP, DGLUCY, REXO1, SLCO2B1, ANKRA2, DEPDC5, ZNF284, CYB5D1

Column: pcbi.1010761.s009.xlsx-Fib_GEMs-V3917
Genes (18): RBMXL1, H4C8, DUSP2, KAT6B, CHML, USPL1, GPR82, STXBP5, CDK11A, FAM43A, ANXA3, TXNDC11, TMEM88, MCM9, IQCN, APOBR, NBPF12, MBD5

Column: pcbi.1010761.s009.xlsx-Fib_GEMs-V3918
Genes (17): NEMP2, TOP3B, FBXL4, SPAST, ZNF461, MPRIP, AOPEP, PLEKHM1, NPEPPS, RPA1, CUL9, ZNF665, ACP5, GPR160, ALDH5A1, PTBP2, RP9

Column: pcbi.1010761.s009.xlsx-Fib_GEMs-V3919
Genes (18): GCH1, PTGER4, SPINK6, DNAAF9, LOXL1, STXBP5, CES2, ZCCHC8, RIMKLB, RBM43, ALPL, HDDC3, WHRN, ARID3B, BMF, UBQLN2, IRF2BPL, ZNF775

Column: pcbi.1010761.s009.xlsx-Fib_GEMs-V3920
Genes (16): KLF10, CST7, TSPAN2, MAML2, ACSL4, ENO2, FHL1, UBE2Q1, DSE, VPS53, EEIG1, PTGS2, POLM, SYNE3, SYP, KIZ

Column: pcbi.1010761.s009.xlsx-Fib_GEMs-V3921
Genes (16): CD6, ELMO2, ARL17A, DKK3, AP3M2, PSTPIP2, ANO6, ITFG2, MIGA2, STX3, CEMIP2, ANPEP, FAM117A, PPFIA1, UQCC5, CRADD

Column: pcbi.1010761.s009.xlsx-Fib_GEMs-V3922
Genes (16): DNAAF2, ZBTB4, YPEL2, AQP3, THAP1, PRKAA1, DDIT4, ZNF227, PRSS23, KIAA0513, WDR7, ZNRF1, PLTP, NR1D2, ATP6V1A, UBASH3B

Column: pcbi.1010761.s009.xlsx-Fib_GEMs-V3923
Genes (17): PARP4, PDE7B, ARMC7, PTPRE, MTERF2, MZF1, COX4I2, PRR7, RCAN2, ARHGEF9, CPQ, HSF4, CLEC4A, RUFY2, FOXJ2, ARHGAP35, ULK4

Column: pcbi.1010761.s009.xlsx-Fib_GEMs-V3924
Genes (18): INTS6L, FN1, MARK2, ZCCHC24, KBTBD2, TBX1, STAMBPL1, S100A12, ARB2A, DPYD, PDZD8, PDLIM5, FZD3, EED, TENT4A, TTC7A, METAP1D, TMEM116

Column: pcbi.1010761.s009.xlsx-Fib_GEMs-V3925
Genes (18): ZNF281, ATP6V0A2, THAP1, MAPK11, GSPT2, PIBF1, MCM5, STRN, SP1, TBC1D25, ST3GAL2, SEC24A, GPR146, PHTF1, LGALS7, COL8A1, PHF8, GDF11

Column: pcbi.1010761.s009.xlsx-Fib_GEMs-V3926
Genes (18): PERP, CDK19, HELZ, TFCP2, NCOA4, RCBTB2, KRT13, MAST4, VMAC, DRAM1, CA5B, APBB1, DPYD, VAMP1, RPS6KC1, AGAP6, LY6D, SFXN3

Column: pcbi.1010761.s009.xlsx-Fib_GEMs-V3927
Genes (17): SLC22A15, EXOC4, UBE2G2, PECR, CHMP6, TBC1D5, DUSP14, EMSY, MT2A, PYGL, CCDC142, ZNF419, ZMYM3, DLG4, RAMP3, SUMO4, GPNMB

Column: pcbi.1010761.s009.xlsx-Fib_GEMs-V3928
Genes (17): STK11, SLC51A, HPS1, TNFRSF12A, HEG1, AFTPH, RPS6KA5, ZNF570, TOP2B, A2M, PLAT, CD83, FAM53C, GTSF1, NBN, DUSP23, PRMT2IP

Column: pcbi.1010761.s009.xlsx-Fib_GEMs-V3929
Genes (19): PLPP3, RASGRP3, UBE2V1, ANGEL2, TRAK2, LRP3, ZFR, FBXO34, TAOK2, PUM1, ARMC7, NRDE2, C5AR2, CAMK4, RYBP, TRAPPC11, TSPAN13, ZNF212, TBK1

Column: pcbi.1010761.s009.xlsx-Fib_GEMs-V3930
Genes (15): SEMA4A, TBCCD1, SF3A1, GRIPAP1, COX18, ZFYVE28, HSPA2, PAQR3, ZNF117, ZNF703, SIDT2, GGT5, EXOC2, APOBEC3D, AKAP12

Column: pcbi.1010761.s009.xlsx-Fib_GEMs-V3931
Genes (16): SGF29, EVI5, MAN1A1, H1-2, DUSP18, ICAM1, COG8, ARHGAP26, RHPN1, ZNF248, NR4A2, HGSNAT, KIAA1328, TCN2, ABCD1, FHOD1

Column: pcbi.1010761.s009.xlsx-Fib_GEMs-V3932
Genes (17): SERPINH1, PTPRS, LUM, LYG2, B3GNT7, PASK, FCGR2A, MFAP2, COL1A1, GPRASP1, EDNRB, GRK3, SESTD1, CNTRL, STARD9, B3GAT2, GK

Column: pcbi.1010761.s009.xlsx-Fib_GEMs-V3933
Genes (15): ZNRF1, BHLHE40, SGSM2, TRMT1, NR2C2, NCOA4, ACAT1, CENPB, VEGFA, ANKRD44, RAB21, LATS1, DENND3, DENND2C, WDR44

Column: pcbi.1010761.s009.xlsx-Fib_GEMs-V3934
Genes (16): MTMR9, MLLT11, CUL4B, TAF13, UACA, TBL1X, SNCA, LYRM7, ZNF257, SMCHD1, LTF, OXR1, WDR6, SCAPER, SPNS2, ARMC5

Column: pcbi.1010761.s009.xlsx-Fib_GEMs-V3935
Genes (15): ANKMY1, EID2B, P2RY11, TRPM7, CTTN, BCDIN3D, RAB13, GAN, TTLL4, BCL2L11, RASA3, JMJD6, CDS2, PLEK, USP20

Column: pcbi.1010761.s009.xlsx-Fib_GEMs-V3936
Genes (15): AKT2, RAB30, ALG12, RFX5, RNF111, PRRX1, ADAMTS6, SETD4, RFFL, SLX1A, ZNF738, HERC6, PARP16, OSBPL5, TP53I11

Column: pcbi.1010761.s009.xlsx-Fib_GEMs-V3937
Genes (17): TNFRSF21, DDHD2, TLE1, SHC1, DNAH1, PGM2L1, BRD1, LRRC37A2, SHROOM1, FCRLA, PGAP6, TAS2R4, GALNT1, NDRG2, PDLIM1, CCL2, SLC4A7

Column: pcbi.1010761.s009.xlsx-Fib_GEMs-V3938
Genes (17): ATP6V1A, SGPP1, RNF103, AMPD2, DDX19A, BTBD9, TIMP2, IL3RA, CABP4, GJA1, INTS8, RAD51B, CXCL11, COL13A1, EPS15L1, PHLDA1, PRPS1

Column: pcbi.1010761.s009.xlsx-Fib_GEMs-V3939
Genes (18): RAB31, C9orf72, THAP7, OPA1, TSPAN32, NEDD9, GPRASP1, SFN, CIART, GABPB2, ZSCAN9, TLR5, FCRLA, RAB27A, SESN2, CIPC, LRIG2, FBXO44

Column: pcbi.1010761.s009.xlsx-Fib_GEMs-V3940
Genes (18): H4C8, CCL2, AMPD2, ZBED5, HERC2, CDKN3, RASSF2, SCT, DPY19L3, ZNF646, GKAP1, SLC30A1, DGCR6, MAN1C1, CDKN2AIP, KBTBD2, AXL, MINDY2

Column: pcbi.1010761.s009.xlsx-Fib_GEMs-V3941
Genes (16): TUBE1, ZNF836, PI3, SPIN4, PRRC2B, UNK, DRAM1, PLPP3, SLCO4A1, FOS, ARRB1, DAPL1, ZNF10, RGS4, MRPL53, BAMBI

Column: pcbi.1010761.s009.xlsx-Fib_GEMs-V3942
Genes (15): TMEM267, SOCS7, VAV3, INPP5A, POU2F2, CNNM2, C1QA, MAPKAPK2, KIF3A, TSPAN4, PBX2, ST8SIA1, ITPRIP, MED1, LIPT1

Column: pcbi.1010761.s009.xlsx-Fib_GEMs-V3943
Genes (18): STAT5A, FXYD6, TRIM21, NR2C1, MAST3, TAS2R4, NBPF3, NUP153, CNNM2, TRIB2, RARRES2, CARMIL2, ZFP91, ARHGAP29, IRGQ, IRAK3, KIAA0040, E2F5

Column: pcbi.1010761.s009.xlsx-Fib_GEMs-V3944
Genes (12): SUCO, ZNF316, ZFPM1, KICS2, PPP1R3F, ANTXR2, ANKRD35, CDAN1, SMNDC1, CAPN10, FRYL, DGKA

Column: pcbi.1010761.s009.xlsx-Fib_GEMs-V3945
Genes (18): TRIM39, CCDC97, NREP, KLHL25, GOLGA8B, IQSEC1, ARL5B, TM4SF1, SLC43A2, MAL, ZC3H4, CC2D1A, L3MBTL4, TENT4A, ARMC8, WIPF2, CDK10, CD22

Column: pcbi.1010761.s009.xlsx-Fib_GEMs-V3946
Genes (17): TCF7, ITGA5, ARHGAP27, R3HDM2, BMAL1, CACNA2D3, RUBCN, DMGDH, MNMIP1, TMEM168, RTKN2, BNIP3L, TNIK, AP1S3, PHC2, ZNF350, FCMR

Column: pcbi.1010761.s009.xlsx-Fib_GEMs-V3947
Genes (17): SMPD1, LIMK1, CERK, GTF2IRD2B, MTFP1, SRBD1, PDGFA, CXCL8, B3GAT2, TAF4, SLC45A3, PURB, MX2, KLRD1, DENND6B, ZDHHC1, ANKRD44

Column: pcbi.1010761.s009.xlsx-Fib_GEMs-V3948
Genes (18): PDLIM1, KCTD12, MAVS, RNFT1, THAP6, GTF3C1, NAIF1, CPM, EME2, LEMD3, RGP1, TRPS1, CCL8, ZBTB10, LAMP5, ATP1B3, ABCD4, DRC8

Column: pcbi.1010761.s009.xlsx-Fib_GEMs-V3949
Genes (17): GOLGA8A, SEPSECS, KIAA1143, CDC42EP4, HAL, STXBP3, CPA5, EID3, AEBP1, SFT2D2, MALT1, CFAP20, ZNF155, SENP1, COG2, KMT2D, CCND1

Column: pcbi.1010761.s009.xlsx-Fib_GEMs-V3950
Genes (18): CYB5D2, CLDN4, TCIM, IP6K1, USPL1, TNFRSF1B, NSG1, LGALS3, SOCS3, RPP21, FRMD4A, ITPRIPL1, TMEM106A, CD7, IL1R1, PBX4, PIF1, AJM1

Column: pcbi.1010761.s009.xlsx-Fib_GEMs-V3951
Genes (16): ICA1L, AHNAK2, IL4R, ENGASE, CCL3L3, ALPL, SIPA1L1, CXCL1, EGFL7, ZNF839, SENP7, DNAAF9, PRKCA, BTBD7, ATF3, IL10

Column: pcbi.1010761.s009.xlsx-Fib_GEMs-V3952
Genes (18): PXK, ARHGAP26, IFI30, ITGB2, DEGS2, BNIP3L, ZNF350, TMEM63A, TDRD7, KIAA0040, RESF1, ANGPT2, ATR, CEP78, ATXN2L, ARMCX4, ZNF18, KIAA0930

Column: pcbi.1010761.s009.xlsx-Fib_GEMs-V3953
Genes (14): GDAP2, ZNF136, ARK2C, PBX3, TCF4, MARK2, CXXC1, TUBGCP6, SMAD4, APAF1, XKR8, MAP3K12, SLC25A40, IPO8

Column: pcbi.1010761.s009.xlsx-Fib_GEMs-V3954
Genes (16): BCDIN3D, CCL28, CKS2, TMPRSS11A, RHOV, VHL, NBPF15, TTC21B, MAL2, APLNR, ACAD8, CYB5D2, ME2, PPIF, TMEM106B, DUOX1

Column: pcbi.1010761.s009.xlsx-Fib_GEMs-V3955
Genes (15): NOMO3, MTMR11, TMUB2, NBN, NBPF19, USP24, AGK, ZBTB38, FBXO28, TTF1, PCYT2, ARRDC2, PSME4, KLF4, ATP5MGL

Column: pcbi.1010761.s009.xlsx-Fib_GEMs-V3956
Genes (16): STAB1, BCL3, DZIP3, PARD6A, KDM3B, MPP1, ANKS3, SLC35E3, EXOSC6, TRPV2, MMRN2, SATB1, TMEM63A, BRSK1, USP49, TOP3A

Column: pcbi.1010761.s009.xlsx-Fib_GEMs-V3957
Genes (16): ERCC5, ZSCAN12, BMF, MFSD11, GRAMD1B, COL12A1, ATP11A, DYNLL2, PDLIM3, MAD2L1, UVSSA, CNST, CTSB, CUL2, FMR1, ATR

Column: pcbi.1010761.s009.xlsx-Fib_GEMs-V3958
Genes (18): TFRC, SPOP, CNPPD1, ALDH3B1, CDC14A, ZNF274, RPL3, AP1M1, THBS4, RNF39, SLX1A, PXN, TTC9, GPM6B, TAF8, BAHD1, OAS1, USP4

Column: pcbi.1010761.s009.xlsx-Fib_GEMs-V3959
Genes (17): NVL, KANSL2, NAALADL1, C1S, PRKCA, SLC25A30, JAK2, ZNF320, ZNF333, UBE2Q1, CREM, SDR39U1, FAM76B, JMJD6, IQCB1, OGT, ANXA1

Column: pcbi.1010761.s009.xlsx-Fib_GEMs-V3960
Genes (16): TFPI2, MIGA2, CLEC16A, DLL4, TCF20, FOXO3, YTHDC2, DCUN1D1, TYW1B, DEFB1, TRIM39, FILIP1, CD59, KDM7A, SBF2, HPSE

Column: pcbi.1010761.s009.xlsx-Fib_GEMs-V3961
Genes (16): IFI30, STXBP2, ENPP4, P4HA1, C5AR2, ZNF790, UNC13D, CDHR3, VEGFA, NPW, GNG11, NAMPT, BNIP3L, DTX3L, TUBGCP5, CDK6

Column: pcbi.1010761.s009.xlsx-Fib_GEMs-V3962
Genes (18): PIEZO2, MFGE8, POLR2M, FAP, JUNB, CBX4, TPRN, CSAD, CSNK1G3, WAPL, WDR44, RIC1, IFIT2, NINJ2, CHST2, APCDD1, MTMR10, PLCB2

Column: pcbi.1010761.s009.xlsx-Fib_GEMs-V3963
Genes (19): ZNF180, GCH1, HK2, MTMR3, SLFN12L, SERINC5, SDC1, ZNF500, REL, RAB24, PRKACB, PPP1R14A, G0S2, MROH1, ZNF747, ACTR3B, DAPK2, KCNJ8, ZNF75A

Column: pcbi.1010761.s009.xlsx-Fib_GEMs-V3964
Genes (18): FOXJ3, FBLN7, ATF5, ITGA4, GPR146, TSPAN7, ZNF736, LIPA, TRIM23, FNDC3A, RABL2A, ENGASE, PPTC7, PI4KA, IKZF5, IDE, POLR2A, GLT1D1

Column: pcbi.1010761.s009.xlsx-Fib_GEMs-V3965
Genes (18): KIFC2, FEM1A, LRRC37B, CDK19, SUCO, CEBPB, GRB10, SNX27, TRAPPC5, ENC1, UQCC5, TTBK2, PIGG, PBX4, ATP2B1, SORL1, PIP5K1B, IGFBP2

Column: pcbi.1010761.s009.xlsx-Fib_GEMs-V3966
Genes (18): GATAD2A, CCL20, PPP1R14A, DKK3, DENND11, CSGALNACT2, METTL17, SLC36A1, SPIN4, PHF7, SLC16A4, CD59, POC1B, TAF4, ZNF701, CNNM3, NRL, PFN2

Column: pcbi.1010761.s009.xlsx-Fib_GEMs-V3967
Genes (16): NOTCH4, GAS6, ZEB1, BBC3, ADARB1, PROB1, MOB1B, XKR8, SLC25A40, CCNK, GGT5, TET3, PPP1R21, RPS6KC1, RCBTB2, CDKN2A

Column: pcbi.1010761.s009.xlsx-Fib_GEMs-V3968
Genes (17): GOLPH3, MBD5, ACSF3, ZNF821, CBFA2T3, COL4A2, TRIM8, FHIP2A, TOP2B, HIRA, CSF2RB, PDPN, CWC25, B3GALT4, POLR1F, CPSF7, HERC1

Column: pcbi.1010761.s009.xlsx-Fib_GEMs-V3969
Genes (16): POU2F2, SF3A2, MTMR6, SMAD9, BCL9L, COP1, ZNF397, MSRB1, FRYL, IFIT3, PCMTD2, PPP6R1, ZNF606, ABI3BP, COL19A1, IGHMBP2

Column: pcbi.1010761.s009.xlsx-Fib_GEMs-V3970
Genes (14): ZNF362, KAT6B, TASOR2, IKZF5, PGPEP1, LGALS9B, JAK2, TAF3, TNFRSF9, DIAPH2, KDM7A, BCL3, CDADC1, FMO5

Column: pcbi.1010761.s009.xlsx-Fib_GEMs-V3971
Genes (17): OAS2, POGZ, PGGHG, CEP135, LAMB1, ZNF296, PPM1L, C1orf162, DDX10, EBF1, RAP1GAP2, OSBPL10, CD19, KIAA2013, RAF1, TSPYL4, ZSCAN25

Column: pcbi.1010761.s009.xlsx-Fib_GEMs-V3972
Genes (19): DIP2A, RND3, RPL23A, RP2, RFESD, PLEKHG2, ZNF280D, HOOK3, MSL2, USP18, KIAA1958, FURIN, MTMR10, MFGE8, S1PR5, CCDC3, TSPAN32, GNB5, MARCO

Column: pcbi.1010761.s009.xlsx-Fib_GEMs-V3973
Genes (16): PABPC3, NUP214, TMEM161B, TBC1D14, RBM15, CNOT9, CCDC174, BCAT1, WHAMM, EPCAM, PPFIBP1, KIAA0825, LIN37, SPAG9, HVCN1, CD7

Column: pcbi.1010761.s009.xlsx-Fib_GEMs-V3974
Genes (18): FEM1A, PELI3, SLC7A11, OCEL1, C2CD2L, ORAI2, TRIB2, FKBP11, DOT1L, FTL, ADAMTS2, KLHL25, HARBI1, TMCC1, NPAT, APOBEC3G, SEMA7A, CHMP6

Column: pcbi.1010761.s009.xlsx-Fib_GEMs-V3975
Genes (16): UBE4B, KANK3, SCN1B, CRCP, ST6GALNAC3, ZNF184, SUCO, AZI2, LGALS8, TRAFD1, FES, SNRNP48, CHD3, SPATA6, SUMO4, ZNF747

Column: pcbi.1010761.s009.xlsx-Fib_GEMs-V3976
Genes (17): ZNF700, CABLES2, KRABD5, PUS7L, SLC35E2B, ETNK1, SERF1A, LMO2, BCL9L, EXOC4, RNF103, SESN2, EMP2, DMXL1, METTL3, CLEC11A, PDGFRB

Column: pcbi.1010761.s009.xlsx-Fib_GEMs-V3977
Genes (16): LRRC15, CXCL1, UNC13D, HEXD, TPM2, MAP1LC3A, LHPP, PRKACA, KMT5C, EHBP1L1, ZNF182, ZNF514, LAMA4, SGF29, UBQLN2, NTNG2

Column: pcbi.1010761.s009.xlsx-Fib_GEMs-V3978
Genes (18): OXR1, ZBTB48, PLAG1, THAP5, CRISPLD2, MCM5, RBL1, IL1B, PGBD2, IGSF6, CERK, SLC39A8, ARHGAP24, ZNF117, FLVCR1, SPHK1, SUGP2, ZFYVE26

Column: pcbi.1010761.s009.xlsx-Fib_GEMs-V3979
Genes (18): TTYH3, TNF, BIRC3, MYSM1, SH3YL1, FKRP, HOOK3, NTHL1, INPP5K, KPNA2, TFDP2, MYO1F, SEMA7A, CKS2, ZSWIM4, KRT7, MCOLN2, GTF2H2

Column: pcbi.1010761.s009.xlsx-Fib_GEMs-V3980
Genes (17): HECTD4, ARHGEF2, TRAF1, MED14, SWAP70, ADM5, RGS18, ZNF225, GRAMD4, KBTBD7, CAMK4, PTCD3, SETD2, H3-5, VPS13D, ZBTB35, YY2

Column: pcbi.1010761.s009.xlsx-Fib_GEMs-V3981
Genes (16): CYB5R1, GCNT2, BNC2, BATF3, GSTM3, POU2F1, PLXNA3, KIZ, MAP3K5, SPARCL1, GBP1, BCL2L1, PPP1R9B, LAG3, VEZF1, LEPR

Column: pcbi.1010761.s009.xlsx-Fib_GEMs-V3982
Genes (16): PPP4R3B, GPRASP1, CREM, PDE1B, RXRA, TPCN2, ZNF91, RNF135, LATS1, TMEM135, CPEB4, NEFL, TMEM181, HNRNPLL, OCEL1, CEP290

Column: pcbi.1010761.s009.xlsx-Fib_GEMs-V3983
Genes (16): USP11, GTPBP2, SYT15, FBF1, H2AC20, DIO2, MATN3, ARL17B, IRF7, SRF, ARIH2, SIK3, ITM2C, CFP, ALPL, GATD3

Column: pcbi.1010761.s009.xlsx-Fib_GEMs-V3984
Genes (15): ADA2, GCLC, ECD, NBPF19, SERPING1, UNC119, C3AR1, PHF8, TXNRD1, CLEC4D, MAP1LC3A, PRKCH, GSE1, TMEM244, CMIP

Column: pcbi.1010761.s009.xlsx-Fib_GEMs-V3985
Genes (18): PIK3C2A, RPTOR, DIPK2A, COL5A3, POMT1, HEMK1, SERPINB3, RANBP2, MAU2, RRAS2, GPM6B, ZBTB35, SEMA6A, EPS15L1, FOLR3, INPP5F, ACKR1, TANGO2

Column: pcbi.1010761.s009.xlsx-Fib_GEMs-V3986
Genes (14): ARID1B, F5, GMFB, RUNDC1, ZNRF1, MX1, TBC1D19, PARP12, INTS1, CSF3R, CHCHD6, RNF122, SMG7, ZNF253

Column: pcbi.1010761.s009.xlsx-Fib_GEMs-V3987
Genes (18): ZBTB21, ZNF585A, PRMT2IP, ATXN3, DGKD, MSL1, NRIP1, CD40, CENPB, STC2, ANGPTL4, VTI1A, STMN3, PARP8, SCAF4, STK26, DTNBP1, ZKSCAN3

Column: pcbi.1010761.s009.xlsx-Fib_GEMs-V3988
Genes (17): CD81, HFE, PHLDA2, ZRSR2, XKR8, FPR1, TBCCD1, PPP1R35, FYCO1, ITGAE, KRT6A, ABI3BP, MIGA2, PCNX4, ZDHHC21, APOBEC3D, PRMT9

Column: pcbi.1010761.s009.xlsx-Fib_GEMs-V3989
Genes (18): IVL, SMIM14, C17orf67, C2orf69, CCAR2, SBF1, PLPP1, INTS3, PRR14, TM4SF1, ARRDC2, EXTL3, BEX4, BCAS3, FBXL17, CA11, DENND1B, EREG

Column: pcbi.1010761.s009.xlsx-Fib_GEMs-V3990
Genes (17): S100A13, BLTP2, FOXN2, MCM9, CAPN7, SERTAD2, ZNF680, DNAH1, ETS2, ITM2A, POLL, EXOC8, NEK4, PTGDS, ITGA4, MMRN1, PREX1

Column: pcbi.1010761.s009.xlsx-Fib_GEMs-V3991
Genes (16): IQSEC1, NATD1, ARHGAP19, KLHDC1, AQP1, SLC35E1, FOXK2, AQR, KDM2B, HUWE1, WDR44, TBC1D25, PIK3CA, QRICH1, ABCD4, KANSL2

Column: pcbi.1010761.s009.xlsx-Fib_GEMs-V3992
Genes (18): ZNF331, CYB5D2, MEST, POMC, RMND5A, NR2C1, C2, RNGTT, PDGFRB, PHF8, METTL17, ZNF816, GNB4, SPIN2B, HDAC4, PARP12, INTS1, ZFC3H1

Column: pcbi.1010761.s009.xlsx-Fib_GEMs-V3993
Genes (16): SYT15, FBXO11, SETBP1, SERPINB7, H2AC20, ENG, GCH1, PHKG1, CACNA2D4, KMT5C, S100A14, USP6, CNKSR3, CLDN1, NHERF2, DUSP16

Column: pcbi.1010761.s009.xlsx-Fib_GEMs-V3994
Genes (16): WDR44, KCNE3, RDH11, GOLGA8B, TRIM23, SYNPO, GTF2IRD2, VHL, CAPN12, TET2, GOLGB1, MTMR1, NOL10, KRT16, S100A9, CDKN2C

Column: pcbi.1010761.s009.xlsx-Fib_GEMs-V3995
Genes (17): SETDB2, RABGAP1, CENPW, MCF2L2, MVD, EFR3A, NPLOC4, DSC3, TMEM191C, ZNF671, SHISA2, TTL, COLEC12, HEATR5B, SPATA6, ARL17A, PABIR3

Column: pcbi.1010761.s009.xlsx-Fib_GEMs-V3996
Genes (17): EML3, FAM228B, KPNA2, TXNIP, TPM1, CLCN7, YLPM1, KCTD13, GLYR1, CEP120, CORO1C, PRMT7, SUSD1, DYNLT2, SGPP1, WNT2, PHKG2

Column: pcbi.1010761.s009.xlsx-Fib_GEMs-V3997
Genes (19): CLDN1, MEF2D, RHBDD1, TRIM5, ZNF816, EGFL7, FAM78A, PFN2, JAM2, SRGN, EFR3A, ANAPC1, DISC1, TBC1D31, NEK7, MRI1, MMP23B, FCF1, TSC2

Column: pcbi.1010761.s009.xlsx-Fib_GEMs-V3998
Genes (17): ALKBH6, SETD7, DNASE1, ZNF700, KIAA0040, CENPT, URGCP, COL13A1, SCRN2, PLBD1, PID1, SLX4, CNPPD1, ZCCHC24, TNFSF10, ZNF284, ANKFY1

Column: pcbi.1010761.s009.xlsx-Fib_GEMs-V3999
Genes (17): CHMP7, LAMC1, PPP1R3E, PEX26, TMOD2, PECR, ZNF124, PPP6R2, KMT2B, ING1, DMTF1, LPAR6, NATD1, POGLUT1, CHN2, ATP9B, TPM2

Column: pcbi.1010761.s009.xlsx-Fib_GEMs-V4000
Genes (17): TRIM33, ZNF440, SHROOM1, ZMYND11, APOBEC3D, ZXDC, CXCL2, CMTM4, ZNF517, COL6A3, GBP5, SLC26A11, AEBP1, RANBP2, TBXAS1, HSPBAP1, RAB12

Column: pcbi.1010761.s009.xlsx-Fib_GEMs-V4001
Genes (17): AXIN1, GPX2, CFH, ZNF699, PTCH2, SOD2, IFITM10, PLPP1, SEMA4F, MYO1F, MYL9, YJU2B, IKZF4, MUC1, PM20D2, CEP135, USPL1

Column: pcbi.1010761.s009.xlsx-Fib_GEMs-V4002
Genes (17): SMYD4, YY2, PCDH9, ELMO2, EMILIN2, TMEM209, APOL2, ATP11A, BAG5, SLFN13, SRPX, FUOM, BMPR2, FAM43A, ZDHHC20, SERPINF1, ZNF721
